Paper: PMC6915906
Gene lists read by software from the paper's tables and supplementary files (Rummagene). Names were converted to human gene symbols, whatever the organism studied; row order is not kept.

Column: 1414-431X-bjmbr-53-1-e8669.nxml--Gene
Caption: was calculated using the 2-ΔΔCT method. The primers used in RT-qPCR are listed in **Table 1**  Primers used in RT-qPCRIFN-γIL-4IL-17FOXP3IL-10GAPDH
Genes (5): GAPDH, IL10, IL4, FOXP3, IL17A
